Gene lists read by software from the paper's tables and supplementary files (Rummagene). Names were converted to human gene symbols, whatever the organism studied; row order is not kept.

Genes (19): FUT1 CCR3 XCR1 CCR5 CXCR2 CCR10 CCR8 CCR2 CCR9 CCR7 CCR4 CXCR1 CXCR4 CCR6 CX3CR1 CXCR6 CYSLTR1 CYSLTR2 CXCR3
Column: JCMM-22-2680.nxml--Target_family

Paper: PMC5908124
